Paper: PMC11045902
Source: Rummagene, which extracts columns of genes from supplementary tables. Genes are given as human symbols even where the study used another organism, and not in the table's order.

Column: fimmu-15-1381970.nxml-Table_1-Genes
Genes (12): LDHA SLC7A5 SREBF1 SREBF2 SLC7A11 SLC2A4 SLC2A1 SLC16A7 IDO1 LDHB SLC1A5 ASL
